Paper: PMC5730299
Source: Rummagene, which extracts columns of genes from supplementary tables. Genes are given as human symbols even where the study used another organism, and not in the table's order.

Column: e-73-01479.nxml--Unnamed_0
Genes (5): C12orf57, SUPT20H, C9, BBS9, C7
